Paper: PMC13668540
Gene lists read by software from the paper's tables and supplementary files (Rummagene). Names were converted to human gene symbols, whatever the organism studied; row order is not kept.

Column: Supplementaryfile1.docx-4-id
Genes (316): TSC22D1, HELZ2, ARRDC2, SMAD7, FOXN3, FBXL13, PTGER4, TGFBR1, CDK9, NR1D1, FAM216A, KLF12, NEXN, NAF1, ZC3H12A, NLK, PF4, ZNF133, PDE8A, CFD, PANX1, SLC31A1, DNMBP, BCAP31, TMEM39B, SERPINB9, EFHC2, ZBTB17, NAT9, NRARP, CD6, NRGN, NOL9, ANPEP, DTX2, AIG1, ZNF37A, FOSL2, PLXDC2, GRAP2, NFKB1, TBC1D22B, IFIH1, ZNF227, CLU, YWHAH, OSBPL5, ACRBP, RAB27B, JUND, PCYT1B, CENPU, SKIL, CSF2, NFKBIE, PIGT, ADRB2, CD226, BCL3, TMSB4X, ATP2A3, CBR3, NRM, ATP13A3, IL1RN, RDH11, TNFRSF4, GSTM3, TMEM106C, RARA, PTGES, PLAGL2, ZNF703, ZNF185, KCTD6, POM121C, MIDN, SNAP23, CRIP2, PLK2, POU2AF1, IFI6, CTSA, EVA1C, CCL3, MMD, ADCK2, NEK6, TMEM126A, BMF, CTNS, RUNX3, SMG6, ARHGAP6, TTC33, PTPRJ, XCL1, ZNF485, S1PR5, BHLHE40, FASLG, AKTIP, DENND2A, GADD45B, PDE4A, NFKBID, MFSD1, NUDT14, ANKRD37, ZNF814, TM6SF1, PPBP, PDLIM1, HES1, YIF1B, NBEAL1, VCL, TSPAN33, ZNF347, KIF2A, BTG2, ITGA2B, MERTK, VAMP7, KLF16, SNAPC3, CAVIN2, TWSG1, CDC42EP2, CCL5, PLEKHM2, POLR1F, TIPARP, MTX1, SMYD5, FCER1A, CDK5, NFYA, FOXO1, PGRMC1, CXCL2, HEG1, GPR132, ALDH6A1, GAB2, FEZ1, PRCP, ACTN1, LRRC41, ARHGAP10, L2HGDH, ZNF561, PRR7, PUS10, TFB1M, SCFD2, CERS4, DUSP2, IKBIP, OST4, S1PR2, CLCF1, HLA-DRB5, CNST, ANO6, TEC, TCP11L2, POLB, TNFRSF1A, MED27, ARG2, TPPP3, IER3, PRUNE1, COPZ2, APP, GRINA, RGS10, ELOVL7, LRRC8D, ISG20L2, ACYP1, KCNMB1, SERPINF1, KPNA2, KDM6B, CLMB, GEMIN7, EEIG1, IFIT1, ATG7, SLC15A3, CD151, HBA2, SIAE, GET1, PTGER2, NR1D2, TREML1, RUFY1, UGCG, RABGGTA, PSMB5, LSM11, DOCK4, LEPROT, RAPGEF1, ITM2B, HERC5, PDE5A, RELB, SIGMAR1, SOCS1, TUBB1, IL21R, CD83, IGFBP6, PTGS1, CXCR3, NPTN, RGS18, CD38, SERPINI1, RBX1, SGK1, C6orf89, TRPT1, MIPEP, CCNQ, B2M, TYMP, SPIN2B, BRI3, KPTN, ABCC4, AIMP2, ADAM19, TRAF4, TMEM256, SBK1, IFNG, C5AR1, MARCKSL1, PHLDB2, CLIC3, MAP3K7CL, PIP4P2, PLA2G12A, HBA1, TGIF2, BEX3, SMIM3, PPP1R14A, SNX20, STAT4, ADA, HLA-C, MS4A7, RAB11A, IFIT2, IFI30, PLCL2, RBMS2, CCL3L3, HMOX1, PMEPA1, SYS1, ZBTB21, TNFSF12, INTS1, ANGPT1, THBS1, MPIG6B, F2R, TNF, ENDOD1, PRKAR1B, PARL, YES1, TRERF1, JAZF1, NT5C3A, ERCC1, CCL4, RSU1, ZNF304, PLAUR, USP53, IAH1, ANKRD28, LY6E, ALPK3, DAAM1, FAM185A, H2AC6, JAM3, OAS3, IL15RA, AVPI1, ITGB1, CDC14C, ACTR3B, IRF7, RGS1, IFI27, TAMALIN, ZNF585B, ZNF699, DDIT4, PPM1B, PRCC, CCL4L2, SEMA4D, TPM1, RAVER1, SESN2
